Gene lists read by software from the paper's tables and supplementary files (Rummagene). Names were converted to human gene symbols, whatever the organism studied; row order is not kept.

Genes (6): CHMP7, CRIPTO, CXCL13, GAPDH, NLRP7, TP63
Column: mmc2.xls-QPCR-数据处理-Supplementary_Table_3_Raw_qRT-PCR_data_for_each_patient

Paper: PMC10987941
